Paper: PMC6532288
Source: Rummagene, which extracts columns of genes from supplementary tables. Genes are given as human symbols even where the study used another organism, and not in the table's order.

Column: OMCL2019-3685817.nxml--Gene
Caption: in the regulation of protein phosphorylation revealed high BLM expression in PC cancer tissue (**Table 1**)  DEPs involved in the regulation of protein phosphorylation (GO: 0001932)NameTRAF6AKT1S1DEPTORFASMAP2K1BLMAKT1TSC2PPP2R5B
Genes (9): AKT1, AKT1S1, BLM, DEPTOR, FAS, MAP2K1, PPP2R5B, TRAF6, TSC2
